Paper: PMC3702414
Gene lists read by software from the paper's tables and supplementary files (Rummagene). Names were converted to human gene symbols, whatever the organism studied; row order is not kept.

Column: 1471-2407-13-289.pdf-1-Panel_1; 1471-2407-13-289.nxml--Panel_1
Caption: 60 μl of DNase (SCT) was added to disaggregate clumps. Cells were depleted of CD3**1**  The panels of antibodies used to analyze the breast cellsDAPICD45CD31CD49fCD24CD10Ep-CAMCD44
Genes (5): CD24, CD44, ITGA6, MME, PTPRC

Column: 1471-2407-13-289.pdf-1-Panel_2; 1471-2407-13-289.nxml--Panel_2
Caption: 60 μl of DNase (SCT) was added to disaggregate clumps. Cells were depleted of CD3**1**  The panels of antibodies used to analyze the breast cellsDAPICD45CD31CD49fCD24CD10Ep-CAMCD44
Genes (5): CD24, CD44, ITGA6, MUC1, PTPRC

Column: 1471-2407-13-289.pdf-1-Panel_4; 1471-2407-13-289.nxml--Panel_4
Caption: 60 μl of DNase (SCT) was added to disaggregate clumps. Cells were depleted of CD3**1**  The panels of antibodies used to analyze the breast cellsDAPICD45CD31CD49fCD24CD10Ep-CAMCD44
Genes (6): CD24, CD44, ITGA6, MME, PECAM1, PTPRC
